Paper: PMC4028025
Gene lists read by software from the paper's tables and supplementary files (Rummagene). Names were converted to human gene symbols, whatever the organism studied; row order is not kept.

Column: v1.xml-Table_2-Gene_name_Symbol
Genes (89): ACTB, AKT1, ANGPT1, ANGPT2, APAF1, ATM, B2M, BAD, BAX, BCL2, BCL2L1, BRCA1, CASP8, CCNE1, CDC25A, CDK2, CDK4, CDKN1A, CDKN2A, CFLAR, CHEK2, COL18A1, CXCL8, E2F1, EPDR1, ERBB2, ETS2, FAS, FGFR2, FOS, GAPDH, GZMA, HPRT1, HTATIP2, IFNA1, IFNB1, IGF1, ITGA1, ITGA2, ITGA3, ITGA4, ITGAV, ITGB1, ITGB3, ITGB5, JUN, MAP2K1, MCAM, MDM2, MET, MMP1, MMP2, MMP9, MTA1, MTA2, MTSS1, MYC, NFKB1, NFKBIA, NME1, NME4, PDGFA, PDGFB, PIK3R1, PLAU, PLAUR, PNN, RAF1, RB1, RPL13A, S100A4, SERPINB5, SERPINE1, SNCG, SYK, TEK, TERT, TGFB1, TGFBR1, THBS1, TIMP1, TIMP3, TNF, TNFRSF10B, TNFRSF1A, TNFRSF25, TP53, TWIST1, VEGFA
